Gene lists read by software from the paper's tables and supplementary files (Rummagene). Names were converted to human gene symbols, whatever the organism studied; row order is not kept.

Genes (10): ANXA1, ANXA4, CAVIN1, FLNB, HMGA2, LSP1, MPO, MYEF2, S100A4, S100A6
Column: 41375_2019_Article_596.nxml--Gene_symbol
Caption: next investigated the most strongly changed proteins in AML compared with CD34+ cells (Table **2**)  Significantly changing nuclear proteins in AML patient blastsHMGA2ANXA1PTRFS100A4LSP1MYEF2MPOANXA4S100A6FLNB

Genes (112): ABLIM1, ACTG1, ACTN4, AHNAK, AKAP8, ANXA1, ANXA11, ANXA2, ANXA4, APOH, ARPC5L, ATP5F1A, ATP5PD, AZU1, BCL11A, C16orf54, CALR, CAPN1, CAPNS1, CAVIN1, CCAR2, CEBPA, CELF2, CENPV, CFL1, CISD2, CNPY3, CORO1B, CORO1C, COX4I1, COX5A, COX5B, CPNE1, CT45A5, CYBB, CYCS, DAZAP1, DBNL, DDX39A, DEFA1, EEF1A1, EHD2, ELAVL1, ERP29, FLNA, FLNB, GNAI1, H1-1, H2BC14, HEMGN, HMGA2, HNRNPA0, HNRNPA1, HNRNPA2B1, HNRNPA3, HNRNPAB, HNRNPC, HNRNPD, HNRNPDL, HNRNPF, HNRNPH1, HNRNPM, HNRNPR, HNRNPUL2, IGF2BP2, IL16, ILF2, ILF3, KRT1, KRT10, KRT9, LGALS1, LMNA, LMNB1, LRCH4, LSP1, LTF, MANF, MATR3, MGST1, MPO, MSI2, MYEF2, NFIC, NNT, PALM2AKAP2, PBXIP1, PRSS57, PTBP1, RALY, RAVER1, RBM3, RBM45, RFTN1, RNASE2, RPLP1, S100A11, S100A4, S100A6, SHANK3, SIPA1, SLC25A6, SRI, STRBP, SYNCRIP, TARDBP, TIA1, TIAL1, TMEM11, TONSL, TPT1, WT1
Column: 41375_2019_596_MOESM4_ESM.xlsx-Sig_Ratio_Changes-Unnamed_1
Caption: coincident. This yielded 113 proteins of which 84 (75%) were designated nuclear proteins (Table **S2**)  Table S2

Genes (8): CAVIN1, CT45A5, FLNB, LSP1, MPO, MYEF2, S100A11, S100A4
Column: 41375_2019_596_MOESM8_ESM.docx-1-Gene_Symbol
Caption: several proteins that have previously been implicated as an abnormality in AML (Supplementary Table **S6**)  Table S6

Genes (5): BAG3, HEY1, RNF4, TBX2, TRIM9
Column: 41375_2019_596_MOESM7_ESM.xlsx-Sheet1-Unnamed_1; 41375_2019_596_MOESM7_ESM.xlsx-Sheet1-Unnamed_3
Caption: are responsible for influencing the changes in nuclear protein expression observed in AML (Table **S5**)  Table S5

Paper: PMC6995695
